Paper: PMC5498524
Gene lists read by software from the paper's tables and supplementary files (Rummagene). Names were converted to human gene symbols, whatever the organism studied; row order is not kept.

Column: Table2.XLS-Table_S2-name
Caption: procedures (n = 10). Primers for RT-qPCR and bisulfite sequencing are given in Table **S2**  Oligonucleotides used in this study  Click here for additional data file
Genes (15): KCNA5 SLN NANOG NR2F2 RPL37A DPPA4 MYL2 KLF4 DHRS9 DNMT3B IRX4 NR2F1 POU5F1 SOX2 NPPA
